Paper: PMC11855905
Source: Rummagene, which extracts columns of genes from supplementary tables. Genes are given as human symbols even where the study used another organism, and not in the table's order.

Column: genes-16-00172.nxml-Table_2-Target_Gene
Genes (8): KCNJ11, GCK, RELA, ABCC8, NFKB1, TNFAIP3, HNF1A, KCNQ1
